Gene lists read by software from the paper's tables and supplementary files (Rummagene). Names were converted to human gene symbols, whatever the organism studied; row order is not kept.

Genes (1779): ABCA3, ABCA8, ABCC10, ABCF2, ABCG2, ABCG8, ABHD6, ABI2, ABO, ABR, ABRAXAS2, ABT1, ACHE, ACIN1, ACKR3, ACLY, ACOXL, ACSF2, ACTL7B, ACTR2, ACTRT2, ACYP2, ADAM12, ADAM20, ADAM21, ADAMTS14, ADAMTS5, ADAMTS6, ADAMTSL1, ADCY4, ADCY5, ADCY6, ADCY9, ADD3, ADGRD1, ADH1B, AFDN, AFF1, AGAP2, AGBL2, AGMO, AHCYL1, AHNAK, AIF1, AKAP11, ALDH3B1, ALG12, ALKAL2, ALPL, ALX3, AMIGO1, AMZ1, ANAPC1, ANAPC10, ANAPC4, ANGPT2, ANGPTL4, ANK3, ANKFN1, ANKIB1, ANKRD50, ANKRD54, ANKRD55, ANKRD7, ANKS1A, ANXA13, AOPEP, AP1B1, AP2S1, AP3D1, AP4E1, AP5B1, APC, APCDD1, APLF, APOLD1, APPL1, AQP1, ARF3, ARF5, ARFGAP2, ARHGAP15, ARHGAP17, ARHGAP18, ARHGAP24, ARHGAP25, ARHGAP26, ARHGAP35, ARHGEF11, ARHGEF28, ARID1A, ARID1B, ARID3A, ARID5B, ARIH2, ARL14EP, ARL4D, ARMH3, ARPC2, ARRDC2, ARSA, ARSB, ARSG, AS3MT, ASB1, ASB13, ASB14, ASCC2, ASIP, ASRGL1, ASTN2, ASXL2, ATAD3C, ATE1, ATF1, ATF7, ATG7, ATOH8, ATP12A, ATP2B1, ATP5MC2, ATP5MG, ATP6V0A1, ATXN10, ATXN7L1, AURKAIP1, AXIN1, AXIN2, AXL, AZGP1, B3GAT2, B4GALNT1, B4GALNT3, B4GALT7, B9D2, BAD, BAHCC1, BAIAP2L2, BAMBI, BANF2, BANP, BARX1, BAZ1A, BBOX1, BCAS3, BCL11A, BCL2, BCL2L11, BCL2L14, BCL7C, BCL9L, BCO2, BDNF, BHLHE40, BICC1, BICDL1, BIN3, BLID, BLM, BMP2, BMP4, BMP5, BMP6, BMPR1A, BMPR1B, BMPR2, BNC2, BOD1, BRCA2, BTBD16, BTBD2, BTG1, BTN1A1, BTN2A1, BTN2A2, BTRC, C10orf67, C11orf58, C16orf95, C17orf67, C1D, C1QTNF1, C1QTNF4, C1QTNF8, C1orf53, C2, C2CD2L, C2CD3, C4B_2, C7orf25, C8orf34, C9, CA7, CABCOCO1, CABLES1, CACNA1C, CADM1, CALCRL, CALML3, CALR3, CAMKMT, CAMSAP2, CAPZA1, CAPZB, CARMIL2, CASD1, CATSPER3, CATSPERD, CBX1, CCDC117, CCDC170, CCDC188, CCDC34, CCDC57, CCDC6, CCDC62, CCDC71, CCDC91, CCDC97, CCER1, CCKAR, CCND2, CCNF, CCNL2, CCR1, CD109, CD180, CD28, CD3D, CD44, CDC42, CDC42EP1, CDC5L, CDH15, CDH6, CDK15, CDK6, CDKAL1, CDKN3, CDS2, CDYL2, CEBPA, CELA3A, CELSR1, CELSR2, CENPE, CENPW, CEP112, CEP192, CES3, CES4A, CFAP418, CFHR5, CFL2, CGB7, CHAD, CHAF1B, CHD4, CHKA, CHMP1A, CHMP4B, CHN2, CHPF2, CHTF8, CIMIP6, CISD3, CKAP5, CKM, CLDN14, CLDN7, CLEC16A, CLIC4, CLIC5, CLIP2, CLMN, CLMP, CLXN, CLYBL, CMC2, CMIP, CNNM2, CNOT12, CNOT4, CNTF, CNTFR, CNTLN, COASY, COBL, COG6, COL11A1, COL1A2, COL21A1, COL6A1, COL6A2, COL6A3, COLEC10, COPS3, COPS8, CORO1C, CORO6, CORO7, COTL1, CPEB2, CPEB4, CPED1, CPN1, CPSF7, CPT1A, CRABP2, CRADD, CRAMP1, CRB1, CREB1, CREB5, CREBBP, CRHR1, CRHR2, CRIP3, CRPPA, CRTAP, CRTC3, CRYGN, CSF1, CSHL1, CSNK1D, CSNK1G3, CSNK2B, CTBP2, CTCF, CTDNEP1, CTDSP1, CTDSPL, CTIF, CTLA4, CTNNB1, CTNND1, CTNS, CTPS1, CTTNBP2, CTTNBP2NL, CTU2, CWC27, CXCL12, CXCR5, CYB5B, CYBRD1, CYFIP1, CYLD, CYP19A1, CYP26A1, CYP26B1, CYP26C1, CYP3A43, CYP3A7, CYP4F2, CYS1, CYTL1, DAAM2, DAB2, DAND5, DAP3, DARS2, DBF4B, DCAF12, DCAKD, DCANP1, DCDC1, DCN, DDHD1, DDN, DDR1, DDX39B, DDX5, DDX59, DEF6, DEFB115, DEFB116, DEFB119, DEFB124, DENND1A, DENND1B, DENND2B, DENND4A, DENND6A, DEPDC1, DEPTOR, DGKB, DGKG, DGKH, DGKQ, DHDDS, DHH, DHX35, DHX8, DICER1, DIP2B, DIPK1B, DIRAS3, DISP1, DLC1, DLEU7, DLG1, DLG4, DLX3, DLX4, DLX5, DLX6, DMP1, DNAH17, DNAH7, DNAJC11, DNAJC15, DNAJC7, DNALI1, DNM3, DNMT3A, DOCK5, DOCK8, DOCK9, DOHH, DOK3, DOT1L, DPEP1, DPP8, DPPA5, DPYD, DRC2, DSCC1, DST, DTNB, DUSP10, DUSP3, DUSP5, DVL2, DYNC1I1, DYNLL1, DYSF, E2F1, E2F2, E2F7, EBF1, EBF2, EBF3, ECHDC1, EDN2, EEF1A1, EEF1AKMT2, EEF1G, EEF2, EEF2K, EFCAB10, EFCAB5, EHD4, EHMT2, EI24, EIF2B2, EIF2S2, EIF3E, EIF3H, EIF3L, EIF5B, ELF1, ELL2, ELOVL5, EMC2, EML3, EML6, EMP1, EMP2, EN1, ENC1, ENDOD1, ENG, ENGASE, ENPP2, EPB41L2, EPB41L4A, EPDR1, EPHA4, EPO, EPOP, EPRS1, EPS15L1, EPS8L3, EPSTI1, ERC1, ERC2, ERCC1, ERG, ERI1, ERLIN1, ERO1A, ESR1, ESR2, ETAA1, ETFA, ETS1, ETS2, EVPL, EVX1, EWSR1, EXOC3L2, EXOC6, EXOC6B, EYA1, EYA2, EYA4, EZH1, EZH2, F11, FABP6, FADS2, FAM110D, FAM111A, FAM168A, FAM174A, FAM20A, FAM222B, FAM227A, FAM234A, FAM3C, FAM53B, FANCC, FANCE, FAR2, FARSA, FAT1, FAT3, FAT4, FBLIM1, FBLN1, FBLN5, FBN2, FBP2, FBXL2, FBXO11, FBXO46, FBXW4, FBXW5, FCGRT, FCHO1, FCHO2, FERD3L, FERMT1, FEZ1, FGD3, FGF1, FGF9, FGFR2, FGFR3, FGFRL1, FHL3, FHOD1, FHOD3, FKBP10, FKBP11, FKBP4, FLAD1, FLCN, FLI1, FLNB, FLOT2, FLRT1, FLRT2, FMN2, FMNL2, FNBP4, FOS, FOSB, FOXC1, FOXD1, FOXK1, FOXK2, FOXL1, FOXN3, FOXO1, FOXO6, FOXQ1, FRMD1, FRMD3, FRMD8, FRRS1L, FRS2, FRZB, FSHB, FTCDNL1, FTO, FUBP3, FUT3, FUT5, FXR2, FXYD4, FZD2, FZD4, FZD7, GABBR1, GAL, GALNT10, GALR3, GARRE1, GAS1, GAS2L1, GAS7, GCAT, GDF15, GDF6, GFRAL, GH1, GHR, GIPC3, GJA1, GJC3, GLDN, GLI3, GLIS2, GLYAT, GLYATL1, GLYATL2, GLYR1, GMDS, GNA11, GNA12, GNA13, GNG12, GNG7, GNL2, GNRH1, GORAB, GPAT3, GPATCH1, GPBAR1, GPC6, GPR19, GPX6, GRAMD1B, GRB10, GREM2, GRIFIN, GRIP1, GSC, GSDMC, GSPT1, GTF2B, GTF2H4, GTF2I, GTF2IRD1, GTSE1, H1-4, H2AC6, H2BC5, HAAO, HABP2, HACD3, HACE1, HAND1, HAO1, HBM, HCN4, HCRTR2, HDAC4, HDAC5, HEATR3, HECW2, HELB, HEYL, HFE, HHAT, HHIP, HHIPL2, HIBADH, HIGD1C, HIPK1, HIPK2, HIVEP3, HLA-A, HLA-B, HLA-C, HLA-F, HLA-G, HLCS, HLX, HM13, HMGA2, HMGCLL1, HMGN2, HMGN4, HMHB1, HNRNPA3, HNRNPK, HNRNPM, HNRNPUL1, HOOK2, HOXA10, HOXA11, HOXA13, HOXA5, HOXC10, HOXC11, HOXC12, HOXC13, HOXC6, HOXC9, HOXD11, HOXD3, HOXD8, HPCAL1, HRH1, HROB, HS3ST3B1, HS3ST6, HS6ST1, HSD17B11, HSD17B13, HSD17B6, HSD3B1, HSP90B1, HSPA1A, HSPA1B, HSPA1L, HSPA4, HSPG2, IBTK, IDUA, IER5, IFFO1, IFI30, IFI35, IFT140, IFT46, IGDCC4, IGF2BP2, IHO1, IKZF2, IL12RB1, IL17B, INAVA, INCENP, ING3, INMT, INO80C, INPP5A, INPP5D, INSC, INSIG2, INTU, IPO9, IQCE, IQGAP1, IRAG1, IRAK3, IRF2BP2, IRS1, IRS2, IRX3, IRX5, IRX6, ISL1, ISYNA1, ITGA1, ITGA2, ITGA9, ITGB2, ITGB5, ITGB8, ITIH4, ITK, ITPR2, ITSN1, JAG1, JAKMIP3, JAZF1, JHY, JUP, KANK1, KANSL2, KAT2B, KAT5, KBTBD6, KCNA4, KCNA7, KCND2, KCNE2, KCNH4, KCNJ16, KCNJ2, KCNK12, KCNMA1, KCNRG, KDM6B, KDR, KERA, KIAA1549, KIAA1614, KIAA1671, KIAA2012, KICS2, KIF1B, KIF25, KIF5A, KIF6, KISS1R, KLC3, KLF11, KLF12, KLF2, KLF4, KLF6, KLF9, KLHL17, KLHL21, KLHL38, KLHL8, KLKB1, KMT2A, KMT2D, KNG1, KREMEN1, L3MBTL3, LAMA2, LAPTM4A, LARP1, LCA5L, LCORL, LDLRAD2, LDLRAD4, LEKR1, LFNG, LGR4, LGR6, LHX2, LHX9, LIF, LIN28A, LIN28B, LIN7C, LITAF, LLGL2, LMF1, LMNTD1, LMOD1, LMX1B, LNPK, LNX1, LONP1, LONRF2, LPAR3, LPAR5, LPCAT2, LRATD2, LRFN2, LRMDA, LRP1, LRP4, LRP5, LRP6, LRRC1, LRRC10B, LRRC25, LRRC36, LRRC37A3, LRRC71, LRRC8B, LRRC8C, LRRC8D, LRRFIP2, LSM2, LSM3, LSM8, LST1, LTA, LTB, LTBP3, LTF, LUC7L, LY6G6F-LY6G6D, LY86, LYLDT1, LYN, LYPLAL1, LYZL1, MACC1, MACROD1, MAEA, MAFB, MAGI3, MAL2, MAMDC2, MANSC1, MAP1LC3A, MAP1LC3B2, MAP2K1, MAP2K2, MAP2K6, MAP4K5, MAPK10, MAPK12, MAPKBP1, MARCHF10, MARCHF2, MARK3, MBD6, MBL2, MBLAC1, MBNL1, MC1R, MC4R, MCM8, MCRIP1, MCTP2, ME1, MEAF6, MECOM, MED13, MED13L, MEF2D, MEIS1, MEOX2, MEPE, MERTK, METRNL, METTL14, METTL15, METTL21A, MFSD6, MGMT, MICA, MICALL1, MICB, MICU2, MIMS1, MIPEP, MKLN1, MKX, MLC1, MLH3, MLIP, MLLT6, MLPH, MMD, MMP14, MMP16, MMP2, MMP24-AS1-EDEM2, MMP9, MN1, MOCS1, MOG, MON1A, MORC3, MOV10L1, MPDU1, MPDZ, MPP7, MPPED2, MR1, MRC2, MRPL14, MRPL16, MRPL28, MRPS28, MRPS6, MS4A14, MS4A4A, MS4A4E, MS4A6A, MS4A6E, MS4A7, MSC, MSH5, MSH6, MSMO1, MSRB3, MST1R, MSX1, MTA1, MTA2, MTARC1, MTCH2, MTCL3, MTFP1, MTHFD1, MTMR11, MTNR1B, MTO1, MTOR, MTX2, MUC21, MUC3A, MUCL3, MUSK, MVB12B, MXD3, MXRA8, MYC, MYCBPAP, MYEOV, MYH9, MYLK4, MYO1A, MYRF, N4BP2L1, N4BP2L2, NAA38, NAB1, NACA2, NACC1, NAE1, NAGLU, NAV1, NAV3, NBL1, NBR1, NCAM1, NCKAP1, NCOA6, NCOR2, NCR3, NEBL, NEGR1, NEK3, NEK4, NEK6, NEU1, NF1, NFAT5, NFATC1, NFATC4, NFE2L1, NFE2L3, NFIA, NFIB, NFIC, NFIX, NFKBIL1, NGEF, NHERF2, NIBAN2, NIN, NINJ1, NINJ2, NIPAL2, NISCH, NKX3-2, NME4, NME8, NMT1, NOA1, NOC2L, NOG, NOL3, NOS1AP, NOS3, NOTUM, NOX3, NPEPPS, NPFF, NPIPB2, NPLOC4, NPR2, NPVF, NQO1, NR1H3, NR3C1, NRAP, NSG2, NSMCE4A, NT5C1A, NT5E, NTAQ1, NTF4, NTN1, NUF2, NUFIP2, NUP160, NXN, ODAD2, ODAD4, OGFRL1, OLFML3, OOEP, OR12D3, OR13J1, OR14J1, OR1S1, OR2H1, OR2J3, OR4A47, OR4B1, OR9Q1, OSR1, OTUB1, OTUD1, OTUD4, OTUD7B, P2RX3, P3H4, P4HTM, PALM2AKAP2, PALMD, PAMR1, PANX2, PAPOLG, PAPPA, PAPSS2, PARP11, PARP8, PAX2, PAX4, PBRM1, PBX1, PCBP1, PCGF3, PCNT, PCNX3, PCOLCE2, PCSK1, PCSK5, PCTP, PCYT2, PDE12, PDE6A, PDE7B, PDE8A, PDGFC, PDHX, PDIA4, PDLIM5, PDLIM7, PDS5B, PDSS2, PELO, PERM1, PEX14, PGAP6, PGPEP1, PGS1, PHF11, PHF13, PHF2, PHF23, PHLDB1, PIAS4, PIEZO1, PIGG, PIGQ, PIGU, PIGV, PIK3R1, PIM3, PIP4K2B, PIPOX, PITPNB, PITRM1, PITX1, PJA2, PKD1, PKD2L1, PKDCC, PKN2, PKNOX2, PLA2G6, PLAG1, PLB1, PLCD3, PLCG1, PLEKHA1, PLEKHA7, PLEKHG7, PLEKHM1, PLEKHM3, PLEKHN1, PLEKHO1, PLET1, PLPP1, PLPP3, PLPPR3, PLPPR4, PLTP, PLXDC2, PLXNB2, PLXNC1, PMFBP1, POLG2, POLR1F, POLR1H, POLR2A, POLR2F, POP7, POU5F1, POU5F1B, PPARA, PPARD, PPARG, PPM1H, PPM1K, PPP1CB, PPP1R12B, PPP1R36, PPP1R3B, PPP1R9B, PPP6R2, PPP6R3, PRDM16, PRKAG1, PRKAR2A, PRKCE, PRKD2, PRKD3, PRL, PRMT2IP, PRPF40A, PRPS1L1, PRRC2A, PRRX1, PRSS12, PRXL2A, PSEN2, PSMB3, PSMG1, PSORS1C1, PSRC1, PTBP1, PTCH1, PTEN, PTF1A, PTHLH, PTPDC1, PTPN2, PTPN7, PTPRD, PTPRJ, PTPRZ1, PTS, PTX4, PVRIG, PWWP2A, PWWP2B, PXK, PXMP4, PXYLP1, QKI, QNG1, QPCT, QPCTL, QRICH1, QTGAL, QTMAN, RAB11A, RAB11FIP3, RAB11FIP4, RAB18, RAB24, RAB28, RAB40C, RAB5A, RAB5C, RAD23A, RAD51B, RAD52, RAF1, RAI1, RALGPS1, RALY, RANBP10, RANGAP1, RAP1GAP, RAPH1, RARB, RASGRF2, RASL10A, RASSF8, RBBP6, RBMS2, RBMS3, RBPJ, RELA, REM1, RERE, RERG, REST, RETREG3, REX1BD, RFLNA, RFNG, RFX2, RFXAP, RGCC, RGMA, RGS7, RGS9, RHEBL1, RHOBTB1, RHOJ, RHPN2, RILPL2, RIMS1, RIPK3, RIPOR1, RMND1, RNASEH2A, RNASEH2C, RNF146, RNF166, RNF212, RNF7, RNMT, RNPS1, RPRD2, RPRM, RPS12, RPS6KA1, RPS6KA5, RREB1, RRP15, RSAD1, RSL1D1, RSPH6A, RSPO2, RSPO3, RSRP1, RTBDN, RTKN2, RUNX1, RUNX1T1, RUNX2, RUNX3, SAE1, SALL1, SAMD12, SAMD9, SATB2, SAV1, SAXO1, SAXO4, SBF1, SBNO2, SCAND3, SCGB1D1, SCGB1D2, SCMH1, SCUBE3, SDHAF2, SDHAF3, SDR16C5, SEC14L1, SEC14L2, SELENOO, SEM1, SEMA3A, SEMA3D, SEMA3E, SEMA4B, SEMA6D, SENP2, SENP3, SENP7, SEPTIN11, SEPTIN12, SEPTIN5, SEPTIN8, SEPTIN9, SERP2, SERPINF2, SERTAD2, SETBP1, SETD4, SEZ6, SF3A3, SFRP4, SFSWAP, SFTA2, SFTPA1, SFTPA2, SGCA, SGCG, SGIP1, SH3GL2, SH3RF3, SHANK3, SHBG, SHISA4, SHLD1, SHPK, SIPA1, SIRAL2, SIX1, SIX2, SIX4, SKIC2, SLC14A2, SLC16A6, SLC17A5, SLC1A3, SLC22A31, SLC25A13, SLC25A20, SLC26A1, SLC27A5, SLC28A1, SLC29A1, SLC30A10, SLC35B2, SLC37A2, SLC38A9, SLC43A1, SLC44A4, SLC4A1, SLC4A2, SLC4A4, SLC5A11, SLC6A11, SLC71A2, SLC7A10, SLC8A1, SLCO1B1, SLMAP, SLX4IP, SLX9, SMAD1, SMAD3, SMAD6, SMAD7, SMAD9, SMARCAD1, SMARCD3, SMG6, SMIM2, SMIM20, SMIM23, SMLR1, SMOC1, SMOC2, SNAI2, SNIP1, SNTB2, SNX11, SNX13, SNX20, SNX29, SNX8, SOBP, SOCS2, SOCS3, SORBS3, SORL1, SORT1, SOST, SOX4, SOX5, SOX6, SOX8, SOX9, SP7, SPAG9, SPARCL1, SPATA13, SPATA20, SPATS1, SPEN, SPG7, SPI1, SPIDR, SPINK2, SPNS2, SPP1, SPPL2A, SPRY1, SPRYD7, SPTBN1, SRBD1, SRGAP1, SRM, SRP54, SRR, SSBP4, SSH1, SSPN, SSR3, SSTR5, ST7L, ST8SIA4, STAB2, STAG3, STARD3NL, STAT5A, STAT5B, STK10, STK3, STRBP, STRN, STRN4, STT3A, STUM, STX10, STX6, SULF1, SULT1E1, SUMO1, SUN2, SUPT3H, SUSD5, SVEP1, SVIL, SYN2, SYN3, SYNCRIP, SYNE1, SYNE2, SYNJ2BP, SYNPO2, SYT4, TACR3, TANC1, TANGO6, TAOK1, TARS2, TASOR, TASOR2, TAX1BP1, TBC1D1, TBX15, TBX18, TBX2, TBX3, TBX4, TBXA2R, TBXAS1, TC2N, TCEA3, TCF25, TCF3, TCF4, TCF7L1, TCF7L2, TCIRG1, TCP11, TEAD1, TELO2, TENT4B, TENT5A, TERB1, TERF2, TESMIN, TET2, TFCP2, TGFA, TGFB1, TGFB2, TGFBI, TGFBR2, TGFBR3, THADA, THBS3, THOP1, THRB, TIAM2, TIMP2, TIPARP, TIPE3, TLE3, TLK2, TLN1, TLN2, TM2D1, TMED10, TMED6, TMEM101, TMEM106A, TMEM119, TMEM135, TMEM171, TMEM176A, TMEM184B, TMEM204, TMEM216, TMEM218, TMEM235, TMEM242, TMEM26, TMEM263, TMEM266, TMEM43, TMEM50A, TMEM91, TMEM92, TMTC2, TMX2, TMX4, TNFAIP2, TNFRSF11A, TNFRSF11B, TNFRSF17, TNFRSF19, TNFSF11, TNKS, TNP1, TNRC6A, TNRC6C, TNS1, TNXB, TOB1, TOMM22, TOP1, TP53, TP53INP2, TPCN2, TPD52, TPM1, TPM2, TPPP3, TRABD, TRABD2B, TRAF4, TRAIP, TRAP1, TREH, TRIB2, TRIM13, TRIM2, TRIM71, TRIP11, TRMT1, TRMT10C, TRMT11, TRMT9B, TRPC4AP, TRPM7, TRPS1, TSC22D2, TSPAN10, TSPAN12, TSPAN14, TSPAN9, TTC1, TTC28, TTC32, TTLL4, TTYH3, TUBG1, TULP4, TUT1, TUT7, TWIST2, TXLNB, TXN2, TXNDC9, TYRO3, UACA, UBAC2, UBASH3B, UBE2E3, UBE2J2, UBE2L3, UBE3D, UBE4A, UBP1, UGGT1, UNC93B1, UPK2, UPK3A, UQCC1, UQCR10, UROC1, USP3, USP48, USP50, USP8, UVSSA, VAPA, VARS1, VARS2, VASN, VAT1, VAV2, VCAN, VEGFA, VEPH1, VPS13B, VTI1A, VTN, VWA7, VWA8, WAC, WBP1L, WBP4, WDFY2, WDR5, WDR81, WDR86, WDR90, WIPF3, WLS, WNK1, WNK2, WNK4, WNT1, WNT10B, WNT16, WNT2B, WNT4, WNT5B, WNT7B, WWC2, XPC, XRN1, YAP1, YWHAE, ZAN, ZBED4, ZBED5, ZBTB1, ZBTB10, ZBTB17, ZBTB2, ZBTB25, ZBTB34, ZBTB38, ZBTB4, ZBTB40, ZBTB7A, ZBTB7B, ZBTB7C, ZC3H11B, ZCCHC10, ZCCHC24, ZCWPW1, ZDHHC1, ZDHHC8, ZEB2, ZFAT, ZFHX3, ZFHX4, ZFP36L2, ZFP57, ZFPM1, ZHX3, ZIC5, ZKSCAN1, ZMAT5, ZMIZ1, ZNF169, ZNF212, ZNF24, ZNF282, ZNF311, ZNF318, ZNF32, ZNF324B, ZNF366, ZNF385C, ZNF397, ZNF423, ZNF436, ZNF438, ZNF460, ZNF462, ZNF469, ZNF484, ZNF487, ZNF500, ZNF543, ZNF593, ZNF629, ZNF638, ZNF664-RFLNA, ZNF683, ZNF689, ZNF704, ZNF75A, ZNF778, ZNF783, ZNF800, ZNF827, ZNRD2, ZNRF3, ZSCAN23, ZSCAN30, ZXDC, ZZEF1
Column: NIHMS80397-supplement-Supplementary_Tables.xlsx-Supplementary_Table_10-Unnamed_2
Caption: Biobank full release White British individuals (55% female) for an eBMD GWAS (Online Methods, **Supplementary Table 1**)

Genes (675): AAGAB, ABCF2, ABRAXAS2, ABT1, ACHE, ACP2, ACSF2, ACSS2, ACTG1, ACYP1, ACYP2, ADCY6, ADCY9, ADGRD1, ADH1B, AFF4, AKAP12, AKAP9, ALG12, ALOX15B, ALPL, AMZ1, ANAPC10, ANAPC4, ANKFN1, ANKS1A, AP3D1, AP5B1, APC, APPL1, ARF3, ARHGAP27, ARHGEF11, ARHGEF3, ARIH2, ARMS2, ARRDC2, ART4, ASB16, ASCC2, ASPSCR1, ATE1, ATF1, ATP6V0A1, ATR, AXIN1, AXIN2, AZU1, BAG5, BAHCC1, BAZ1A, BEAN1, BLK, BMP2, BMP4, BMPR2, BNC2, BOLA1, BRCA1, BSN, BTBD16, BTN1A1, BTN2A1, BTN2A2, BTN3A1, BTN3A2, C10orf67, C11orf16, C11orf86, C14orf39, C1QTNF4, C1orf105, C1orf185, C22orf23, C22orf31, C9, CACFD1, CACNB3, CADM1, CAMKV, CARMIL1, CATSPER3, CBY1, CCDC170, CCDC34, CCDC66, CCDC71, CCDC91, CCDC92, CD109, CD300LG, CDCA2, CDHR4, CDK5RAP1, CDKN2C, CELSR1, CEP120, CEP89, CERS5, CES4A, CHAD, CHD4, CHD6, CHRM4, CIMIP6, CKAP5, CKB, CLASP2, CLCN7, CLDN14, CLDN23, CLMN, CNOT12, CNTROB, COA8, COL11A1, COL7A1, COPS3, COQ8A, CPEB2, CPED1, CPLX1, CPN1, CPT1A, CREB3L1, CRELD2, CRHR1, CRIP3, CRTC3, CRYZ, CSTPP1, CTCF, CTSB, CTTNBP2NL, CYFIP1, CYP19A1, CYP20A1, CYP26B1, CYP4F2, CYP51A1, DAAM2, DALRD3, DCAF12, DCPH1, DDN, DDX23, DEF6, DEFB136, DENND2B, DEPTOR, DGKG, DGKQ, DHX29, DIP2B, DISP1, DMP1, DNAH10, DNAH12, DOCK5, DOCK8, DOP1A, DOT1L, DPH1, DPYD, DST, DUSP5, E2F7, EDEM2, EEF1G, EEF2, EEF2K, EFCAB5, EHBP1L1, EIF3L, EIF5B, ELL, ELMO3, EMILIN3, EML3, EML6, EP300, EPB41L2, EPDR1, EPRS1, ERC2, ERI1, ERP27, ERVW-1, ESPL1, ESR1, EVI5, EXOC3L1, EXOSC10, EYA4, F2, FAAP24, FAM110D, FAM111A, FAM167A, FAM186A, FAT3, FBLIM1, FBLN1, FBN2, FBP1, FBXL22, FBXW4, FBXW5, FDFT1, FGFRL1, FHOD1, FHOD3, FKBP5, FKRP, FLNB, FMO3, FOXRED2, FPGS, FRMD8, FRZB, GAK, GATAD1, GCAT, GDPGP1, GFI1, GFRAL, GHR, GNA12, GNRH1, GORAB, GP1BB, GPATCH1, GPATCH8, GPI, GPR141, GPRC5B, GPS1, GREM2, GSDMC, H1-2, H1-5, H1-6, H2AC1, H2AC16, H2BC13, H3C11, H4C3, HDAC5, HERC1, HEXIM1, HLA-A, HLA-C, HLX, HNRNPUL1, HOOK2, HOXA13, HOXA5, HOXA9, HOXC10, HOXC9, HOXD12, HOXD3, HROB, HSPA4, HSPB7, HSPG2, IBSP, ID1, IDUA, IGDCC4, IGHMBP2, IHO1, IL17RD, IMPG2, INPP5A, INPP5B, INSC, IP6K2, IQGAP1, IRS1, IRS2, IRX5, ISL1, ISYNA1, ITIH3, ITIH4, JAG1, JMJD4, JUP, KANSL1, KCNMA1, KCTD9, KDELR3, KDF1, KDM6B, KIAA0408, KIAA1614, KIAA2012, KIF1B, KIF25, KIF9, KISS1R, KLF11, KLHL21, KLHL26, KMT2D, KYAT3, L3MBTL2, L3MBTL3, LCORL, LDLRAD2, LDLRAD4, LEKR1, LGR4, LIF, LINC02210-CRHR1, LLGL2, LPCAT2, LPIN3, LRIG1, LRP3, LRP4, LRP5, LRP6, LRRC27, LRRC71, LRRD1, LY6G6F, LYL1, LYLDT1, MACF1, MADD, MAEA, MAP3K11, MAP4K5, MAPK6, MAPT, MAS1L, MASP2, MATCAP1, MBL2, MC1R, MC5R, MDK, MED13L, MEPCE, MEPE, MERTK, MFHAS1, MGP, MICA, MKX, MLH3, MLPH, MLX, MMP14, MMP2, MMP24, MMP9, MON1A, MOV10, MPHOSPH9, MPP2, MPP3, MPP7, MRPL28, MS4A3, MS4A4A, MS4A5, MS4A6A, MS4A6E, MS4A7, MST1, MST1R, MTCL3, MTF1, MTMR11, MTMR3, MTMR9, MTOR, MTREX, MTX1, MUC1, MUSK, MYBPC3, MYH7B, MYRF, NAA38, NACA, NAGLU, NBEAL1, NBEAL2, NCAPG, NCKAP1, NCKAP5L, NECAB3, NEIL2, NEK9, NFATC1, NFATC4, NGEF, NHERF2, NIN, NKAPL, NKX1-1, NMT1, NOC2L, NOL3, NOP58, NPR2, NQO1, NR1H3, NSF, NSRP1, NYAP1, OR12D3, OR14J1, OR2B2, OR2H1, OR4B1, OR4S1, OR4X1, OR8S1, OR8U1, OR8U3, OR9G1, OTUD7B, P2RX3, PAPSS2, PCGF3, PCNT, PCNX3, PCSK1, PDE8A, PDLIM5, PDS5B, PFKM, PGAP6, PGBD1, PGM3, PGS1, PHLDB1, PIEZO1, PIGC, PIGN, PINX1, PITPNM2, PITX1, PJA2, PKD1, PKD2L1, PKDCC, PKN2, PLB1, PLCD3, PLCG1, PLEKHA1, PLEKHA7, PLEKHG4, PLEKHH3, PLEKHM1, PLET1, PLPPR3, PLXNB2, PNPO, POLDIP2, POLR2A, POM121L2, POP7, PPARD, PPM1N, PPP1CB, PPP6R2, PRAG1, PRDM12, PRKAG1, PRKD3, PRORP, PRPF40A, PRSS55, PSEN2, PSMB7, PTBP1, PTCH1, PTCHD3, PTF1A, PTPN13, PTPRJ, RAB3GAP2, RANGAP1, RAP1GAP, RAPH1, RAPSN, RERE, RFNG, RFT1, RGS11, RHPN2, RIBC2, RIPOR1, RMND1, RNF123, RNF212, RNMT, ROM1, RP1L1, RREB1, RSAD1, RSPO2, RSPO3, RTBDN, RTN4, SALL1, SBF1, SBNO1, SCAND3, SCNN1G, SELENOP, SEMA3A, SEMA3F, SEMA4B, SENP1, SENP7, SEPTIN9, SETD2, SF3A1, SF3A3, SFRP4, SGSM2, SH2D3C, SHBG, SHROOM1, SIPA1, SIRAL2, SIX6, SLC10A6, SLC11A2, SLC12A9, SLC17A2, SLC18B1, SLC22A10, SLC22A24, SLC22A25, SLC24A1, SLC25A13, SLC29A1, SLC35G5, SLC37A2, SLC45A1, SLC4A1, SLC4A2, SLC61A1, SLC66A1, SLC7A9, SLC9A5, SLCO1B1, SLFNL1, SMARCAD1, SMC1B, SMG1, SMG6, SMLR1, SNAP47, SOX10, SPATA20, SPDYE3, SPEN, SPON2, SPPL2C, SPTBN1, SPTBN2, SRARP, SRRT, SSBP4, SSH2, SSRP1, SSTR5, STH, STKLD1, STRN4, SUN2, TANC1, TASOR, TBC1D10A, TBX15, TBX2, TBX4, TCIRG1, TESMIN, TFAP4, TGFBI, THADA, THAP3, TMBIM1, TMEM119, TMEM175, TMEM9B, TMUB2, TMX2, TNFRSF11A, TNFRSF17, TNFRSF19, TNFSF11, TNFSF12, TNFSF12-TNFSF13, TNKS, TNXB, TPCN2, TPX2, TREH, TRIM26, TRIM27, TRIM46, TRIOBP, TRIP11, TRIP6, TRMT61B, TSC2, TSC22D4, TSPYL6, TSR1, TTLL13, TULP4, TYR, UBAP2, UBD, UBE3D, UBP1, UBTF, UQCC3, USP31, USP48, UVSSA, VASN, VNN2, VPS13B, VTN, WARS2, WDFY2, WDR88, WLS, WNT1, WNT16, WNT2B, WWC2, XKR9, XRN1, YDJC, ZAN, ZBED4, ZBTB4, ZC2HC1C, ZCWPW1, ZFAT, ZFP36L2, ZHX3, ZKSCAN3, ZKSCAN4, ZNF283, ZNF322, ZNF335, ZNF438, ZNF638, ZNF721, ZNF76, ZNF774, ZNF783, ZNF800, ZNRF3, ZSCAN12, ZSCAN16, ZSCAN26, ZSCAN31, ZXDC, ZZEF1
Column: NIHMS80397-supplement-Supplementary_Tables.xlsx-Supplementary_Table_11-Unnamed_12
Caption: Biobank full release White British individuals (55% female) for an eBMD GWAS (Online Methods, **Supplementary Table 1**)

Genes (57): ALPL, ANKH, ANO5, ATP6V0A2, B4GALT7, BMP1, CASR, CLCN5, CLCN7, COL1A1, COL1A2, CREB3L1, CRTAP, DKK1, DMP1, ENPP1, ESR1, FGF23, FKBP10, GALNT3, GORAB, IDUA, IFIH1, IFITM5, LGR4, LMNA, LRP4, LRP5, MAFB, MMP2, NOTCH2, P3H1, P4HB, PHEX, PLOD2, PLS3, PPIB, PTH1R, PTHLH, PYCR1, RIN3, RUNX2, SEC24D, SEM1, SERPINF1, SERPINH1, SLC34A3, SOST, SOX9, SP7, TMEM38B, TNFRSF11A, TNFRSF11B, TNFSF11, WNT1, XYLT2, ZMPSTE24
Column: NIHMS80397-supplement-Supplementary_Tables.xlsx-Supplementary_Table_12-Unnamed_1
Caption: Biobank full release White British individuals (55% female) for an eBMD GWAS (Online Methods, **Supplementary Table 1**)

Paper: PMC6358485 (part 2 of 2)
